Source: Rummagene, which extracts columns of genes from supplementary tables. Genes are given as human symbols even where the study used another organism, and not in the table's order.

Genes (8): CCR7 CD14 CD19 CD4 CD8A IL2 ITGA4 ITGB1
Column: 41541_2024_936_MOESM1_ESM.pdf-0-Antibodies

Paper: PMC11306791
